Source: Rummagene, which extracts columns of genes from supplementary tables. Genes are given as human symbols even where the study used another organism, and not in the table's order.

Genes (13): LDHC, AGPAT1, STXBP5L, NNAT, ZNF570, PNPO, HTR2A, CALCA, VRK3, TRAF3IP3, RNF5, NWD1, SULF1
Column: DataSheet1.docx-0-PROMOTERS

Genes (6): CFAP161, RUFY1, S100A1, GSE1, ATAD3B, MEGF11
Column: DataSheet1.docx-2-PROMOTERS

Genes (12): PRDX6, TTLL13, MRPS30, LTB4R2, CFAP161, NUDT12, SLFN12, LTB4R, PM20D1, RNF212, PCDHGA12, CIDEB
Column: DataSheet1.docx-3-PROMOTERS

Genes (30): NINJ2, PCDHGB4, PCDHGA5, PCDHGA3, PCDHGA10, GABBR1, PCDHGB7, LRRC27, LTB4R2, PCDHGA1, PCDHGA2, PCDHGA8, CLCN7, PCDHGA9, PCDHGB5, MYO18B, PCDHGB3, PCDHGA4, CYP2E1, DYNC1I1, PCDHGA11, RNF39, SUN5, AMH, MOG, PCDHGA7, PCDHGB2, PCDHGB6, PCDHGA6, PCDHGB1
Column: DataSheet1.docx-3-GENES

Genes (55): GPR15LG, AZU1, PRTN3, DCLK3, SEPTIN9, CD3D, NACC2, HOXB6, GRAP2, KANSL1, FGR, TAF6, LZTFL1, CLDN15, CTSZ, ALPK2, LTA, H1-3, STRA6, LIME1, KSR1, LCK, ADGRG3, SIT1, AGTRAP, ADORA2A, TSPAN14, DGKA, PRF1, ARHGEF7, LY86, ZAP70, TOX2, PDZK1IP1, LRG1, CDH5, DDR1, F2RL2, IL27, NSFL1C, ELANE, IRF5, TFAP2B, KCNAB3, DYRK4, IKZF1, CPNE6, ZBTB18, BACH2, MVB12A, ITGB2, NDUFS2, GALNT6, SATB1, BST2
Column: DataSheet1.docx-4-PROMOTERS

Genes (68): BCL11B, VPS13D, CD63, MGAT4A, EEIG1, SATB1, CDH4, UCP3, B4GALT5, FNDC3B, TCF7, PPCDC, RNF144A, ITPKB, PTPRC, MME, MAP4K4, OXNAD1, CD247, ELANE, RAB31, PCDHGA7, PCDHGB4, MPO, ETS1, RAD54B, SAE1, RASSF5, CYTH1, RPS6KA1, SEPTIN9, IFFO1, JAZF1, PFDN5, PCDHGA5, XYLT1, PPIL6, PIWIL4, IL40, LEF1, IKZF1, MYO1D, SNED1, UBASH3A, CACUL1, SLC43A2, PRRT1, MXD3, CCDC88C, MAN1C1, EVL, PDE7A, UBAC2, SCML4, PCDHGA8, PRKCH, ZMYND8, PNPLA2, CLCF1, SPINK2, CYREN, SLC7A6, ANKRD33B, NFIX, PCDHGA6, CD34, ARHGEF7, RHBDL3
Column: DataSheet1.docx-4-GENES

Genes (13): KCNAB3, CMYA5, ILF3, DDR1, S1PR3, STRA6, YPEL4, MVP, CSNK1E, HOXA2, HOXB6, CCN5, GCNT2
Column: DataSheet1.docx-5-PROMOTERS

Paper: PMC12698524
